Source: Rummagene, which extracts columns of genes from supplementary tables. Genes are given as human symbols even where the study used another organism, and not in the table's order.

Genes (11): LEF1 CTNNB1 LIN28A SOX2 BMI1 THY1 CD44 POU5F1 KLF4 MAML1 KITLG
Column: v1.xml-Table_1-SPH_genes

Paper: PMC5522599
